Gene lists read by software from the paper's tables and supplementary files (Rummagene). Names were converted to human gene symbols, whatever the organism studied; row order is not kept.

Genes (19): CBL, CREBBP, ETV6, FLT3, IDH2, KDM5A, KMT2A, KMT2D, KRAS, MPL, NF1, NRAS, PRPF40B, PTEN, PTPN11, RB1, SF1, SH2B3, WT1
Column: 40246_2025_842_MOESM1_ESM.pdf-2-SYMBOL; 40246_2025_842_MOESM1_ESM.pdf-2-SpliceAI_pred_SYMBOL

Genes (9): ASXL1, CEBPA, DNMT3A, IDH1, NF1, SF3B1, SRSF2, TP53, U2AF2
Column: 40246_2025_842_MOESM1_ESM.pdf-3-NF1; 40246_2025_842_MOESM1_ESM.pdf-3-NF1_1

Genes (14): ASXL1, BRAF, CBLB, CUX1, EP300, EZH2, FBXW7, GATA2, KIT, KMT2E, RUNX1, SF3A1, TET2, U2AF1
Column: 40246_2025_842_MOESM1_ESM.pdf-4-ASXL1; 40246_2025_842_MOESM1_ESM.pdf-4-ASXL1_1

Genes (13): ATRX, BCOR, CDKN2A, EZH2, IKZF1, JAK2, KDM6A, KMT2C, MYC, PHF6, RAD21, STAG2, ZRSR2
Column: 40246_2025_842_MOESM1_ESM.pdf-5-EZH2; 40246_2025_842_MOESM1_ESM.pdf-5-EZH2_1

Genes (7): FLT3, KMT2D, KRAS, NRAS, PTPN11, TP53, WT1
Column: 40246_2025_842_MOESM1_ESM.pdf-6-Gene

Genes (9): ASXL1, DNMT3A, EP300, IDH1, KDM6A, NRAS, TET2, TP53, U2AF1
Column: 40246_2025_842_MOESM1_ESM.pdf-7-TP53

Genes (6): CBL, FLT3, IDH1, KMT2D, KRAS, NRAS
Column: 40246_2025_842_MOESM1_ESM.pdf-8-NRAS

Genes (5): KDM6A, NF1, NRAS, STAG2, TET2
Column: 40246_2025_842_MOESM1_ESM.pdf-28-Unnamed_1

Paper: PMC12584550
